Source: Rummagene, which extracts columns of genes from supplementary tables. Genes are given as human symbols even where the study used another organism, and not in the table's order.

Genes (187): ABCA13 ABCA5 ABCA6 ADRA2B ALDH1A1 ALDH1A3 AMN1 ANGPT2 ANXA3 AQP4 ARHGAP20 ARHGAP31 ATG10 ATP1B1 ATP1B2 ATP4B ATP6AP2 BBOF1 BBS5 BCHE BECN1 BFSP1 BOC BUD23 C1QTNF3 C1orf115 C3orf70 C8orf48 CACNB4 CARD16 CARD6 CAV2 CCDC110 CD200 CDADC1 CFH CHL1 CHODL CHRDL1 CLCN5 CMTM5 CNOT4 CNPY4 CNTN1 CRHBP CROT CSPG4 CTSE CYP39A1 DMGDH DNAI3 DPF3 DPY19L2 DYNLT5 EFNA5 ELOVL2 EPHX2 F5 FABP7 FAM13C FAM185A FANCL FBXO4 FGF1 FGF2 FMO4 FMO5 FREM2 FXYD1 GABRP GALC GBP4 GCKR GNPTG GRIA4 GRIP1 GSAP GTF2IRD2 GUSB HCAR1 HDHD2 HEMK2 HFE HIBCH HKDC1 HMGN3 HSD17B7 ID4 IFI16 IGFBP3 ITIH6 KBTBD12 KCNE1 KCNJ10 KLHDC9 KLHL3 KLHL41 LAMA4 LGI4 LHFPL3 LRP2 LRRC37A LRRC37A2 LRRK2 LRRTM4 MFSD6 MGME1 MMP27 MOCS2 MRAP2 MRPS6 MTARC1 MTTP MTUS1 MYO5C NAALADL2 NEK8 NFIA NHLRC3 NR3C2 OMG OPN1SW OPN3 OR2A1 PABPC5 PDE3B PDE8B PDGFD PGCKA1 PIN4 PLEKHA2 PLEKHH2 PLPPR5 PLSCR4 POU3F3 PRELID2 PRICKLE2 PRRX1 PTPRZ1 PXMP4 RAPGEF4 RBMS3 RHOJ RIPOR2 RS1 SGSM2 SH3BGRL SLC16A12 SLC5A9 SMARCE1 SMIM11 SNED1 SNX1 SNX10 SNX5 SPAG16 SPATA9 SPRY4 SSPN ST3GAL5 STAT5B STMP1 SULT1A1 TES TGFBR3 TMEM150C TMEM232 TNFSF13 TPD52L1 TPK1 TRIM9 TRMT9B TSPAN7 TTC8 TUBG2 UGT2B7 UNC80 UTS2B VPS45 WDR64 WNK4 ZNF18 ZNF287 ZNF334 ZNF596 ZSCAN32 ZSWIM5
Column: CAM4-11-1232-s003.xlsx-top200-up-genes_annotated-OFFICIAL_GENE_SYMBOL
Caption: thus utilized through the rest of the study. These genes are listed in Table **S2**  Table S2  Click here for additional data file

Paper: PMC8855909
